Paper: PMC3931013
Source: Rummagene, which extracts columns of genes from supplementary tables. Genes are given as human symbols even where the study used another organism, and not in the table's order.

Column: v1.xml-Table_1-Gene_symbol
Genes (20): ABHD2, AZGP1, BTBD3, CTSL, DOC2A, FZD2, HACD1, MAP2K6, MAPK9, MAPT, MARVELD1, NR3C1, PROM1, PROX1, RNF128, RNF144A, SERTAD4, TESC, TOX3, ZBTB18
